Paper: PMC10821882
Gene lists read by software from the paper's tables and supplementary files (Rummagene). Names were converted to human gene symbols, whatever the organism studied; row order is not kept.

Column: 41467_2024_45103_MOESM1_ESM.pdf-13-Target_gene
Genes (40): GAPDH DEFA5 CLDN1 LCT DPP4 LYZ TJP1 CTNNB1 SOX9 LRIG1 AADAC SLC6A20 LGR5 KRT20 SLC43A1 PTGER4 AXIN2 MUC2 CLDN3 CDH1 DHRS3 DUOX2 RDH10 GALNT5 ACE2 AKR1B15 CD44 PTGER3 VIL1 CHGA PTGER2 NR1I2 OLFM4 PTGER1 ASCL2 FABP1 GALNT4 CLDN5 PTGES DHRS11

Column: 41467_2024_45103_MOESM4_ESM.xlsx-Fig_2c-Target_Name
Genes (5): CD44 SOX9 LYZ LGR5 GAPDH

Column: 41467_2024_45103_MOESM4_ESM.xlsx-Fig_2c-Target_Name_1
Genes (5): GAPDH MKI67 AXIN2 LRIG1 CTNNB1

Column: 41467_2024_45103_MOESM4_ESM.xlsx-Fig_4d-Target_Name
Genes (15): KRT20 AXIN2 CD44 SOX9 ASCL2 FABP1 CTNNB1 LGR5 CDH1 OLFM4 LCT MKI67 LYZ MUC2 VIL1

Column: 41467_2024_45103_MOESM4_ESM.xlsx-Fig_4j-Target_Name
Genes (15): GALNT5 DHRS3 AADAC DUOX2 SLC43A1 SULT1E1 AKR1B15 CLDN3 FABP1 SLC6A20 GAPDH DHRS11 GALNT4 NR1I2 RDH10

Column: 41467_2024_45103_MOESM4_ESM.xlsx-Fig_S2b-Target_Name
Genes (6): PTGER4 PTGER2 PTGER1 PTGES PTGER3 GAPDH
